Paper: PMC11981752
Source: Rummagene, which extracts columns of genes from supplementary tables. Genes are given as human symbols even where the study used another organism, and not in the table's order.

Column: mmc6.docx-0-Top5_Genes
Genes (23): NEK2, GSTA4, SLBP, HMMR, CDC20, NUSAP1, AURKA, RALGPS2, CDCA7, CYB5R2, RASD1, MCM5, CKAP2, SGO1, PARPBP, BUB1B, SLC51A, SGO2, PTTG2, CCNB3, SELENBP1, GINS1, SPAG5
